Paper: PMC13670337 (part 1 of 2)
Source: Rummagene, which extracts columns of genes from supplementary tables. Genes are given as human symbols even where the study used another organism, and not in the table's order.

Column: v1.xml-2-Unnamed_0
Genes (6): EP300, ESR1, HDAC1, IL6, NCOR1, TNF

Column: ao6c07355_si_001.xlsx-Sheet1-Target; ao6c07355_si_003.xlsx-Intersection_target-Ganoderic_acid_B_Target
Genes (1005): ABCB1, ABCB11, ABCB4, ABCB5, ABCB6, ABCB7, ABCB9, ABCC1, ABCC4, ABHD10, ABHD14B, ABHD16A, ABL1, ABO, ACADM, ACAT1, ACE, ACE2, ACOX1, ACP1, ACP3, ACSL1, ACSL3, ACSL4, ACSL5, ACSL6, ACVR1, ACVRL1, ADAM17, ADAM33, ADH1B, ADH1C, ADH5, ADK, ADORA3, ADRA1A, ADSS2, AFG2B, AGPAT1, AGPAT2, AGPAT5, AGTR1, AHCY, AHSG, AK1, AKR1B1, AKR1B10, AKR1C1, AKR1C2, AKR1C3, AKT2, AKT3, ALAD, ALB, ALDH2, ALDOA, ALK, ALKBH1, ALOX12, ALOX15, ALOX15B, ALOX5, AMD1, AMPD2, AMY1A, AMY1B, AMY1C, AMY2A, ANG, ANKRD44, ANP32A, ANP32B, ANPEP, ANXA5, APAF1, APCS, APEH, APOA2, APOB, APOBEC3F, APRT, AR, ARF1, ARF4, ARG1, ARG2, ARHGAP1, ARL5A, ARSA, ARSB, ASAH1, ASIC1, ASIC3, ATG4B, ATIC, ATOX1, ATP5PB, ATP6V1B1, ATP6V1B2, AURKA, AURKB, AZGP1, AZI2, B3GAT1, BACE1, BAG6, BCAP31, BCAT1, BCAT2, BCHE, BCKDHB, BCL11A, BCL2, BCL2L1, BCL2L10, BCL3, BCL6, BCL6B, BCL7A, BCL7B, BCL9, BHMT, BIRC2, BIRC3, BIRC7, BLK, BLVRB, BMP2, BMP7, BRAF, BRD2, BRD3, BRD4, BRF1, BRSK1, BST1, BTF3, BTK, C1R, C1S, CA1, CA12, CA2, CACNA1H, CACNA2D1, CACNB2, CANT1, CASP1, CASP2, CASP3, CASP7, CBL, CBLB, CBR1, CBS, CCKBR, CCL5, CCNA2, CCND1, CCNT1, CD19, CD1A, CD209, CD22, CD33, CD36, CD40, CD72, CD79B, CDA, CDC14B, CDC25A, CDC42, CDK1, CDK11A, CDK2, CDK4, CDK5R1, CDK6, CDK7, CDKN1A, CES1, CFB, CFD, CHAF1B, CHEK1, CHIA, CHIT1, CHP1, CHUK, CKB, CKMT1A, CKMT1B, CKS1B, CLEC4M, CLK1, CLTB, CMA1, CNBP, CNOT6L, CPB1, CPB2, CPN1, CRABP1, CRABP2, CRBN, CRYAA, CRYAB, CRYZ, CSK, CSNK1G2, CSNK2A1, CSTB, CTNNA1, CTNNB1, CTRB1, CTRC, CTSA, CTSB, CTSD, CTSF, CTSG, CTSK, CTSL, CTSS, CTSV, CUL1, CXADR, CXCL12, CXCL8, CXCR2, CXXC5, CYB5B, CYBA, CYBB, CYC1, CYP17A1, CYP19A1, CYP26A1, CYP26B1, CYP2C8, CYP2C9, CYP2J2, CYP3A4, CYP4A11, CYP4F11, CYP4F2, CYP4F3, CYP51A1, CYRIB, CYSLTR1, DAO, DAPK1, DCK, DCLRE1B, DCPS, DCXR, DDC, DDR2, DDX39B, DDX6, DHFR, DHODH, DHX29, DNAJB11, DNAJB12, DNAJB6, DNASE2, DOT1L, DPEP1, DPP3, DPP4, DTD1, DTYMK, DUSP6, DUT, DYNLL2, ECE1, EDNRA, EDNRB, EEA1, EGFR, EHMT1, EHMT2, EIF3B, EIF4E, EIF4EBP1, EIF6, ELANE, ELOB, ELOC, ELOVL1, ELOVL2, ELOVL3, ELOVL4, ELOVL5, ELOVL6, ELOVL7, EP300, EPHA2, EPHB1, EPHB2, EPHB3, EPHB4, EPHB6, EPHX2, ERBB2, ERBB4, ERCC3, ERI1, ESR1, ESR2, ESRRA, ESRRB, ESRRG, EZH2, F10, F11, F13B, F2, F7, F8, F9, FA2H, FAAH, FAAH2, FABP1, FABP2, FABP3, FABP4, FABP5, FABP6, FABP7, FABP9, FADS1, FADS2, FANCF, FAP, FASN, FCGR2B, FCGR3B, FDFT1, FDPS, FECH, FEM1B, FFAR1, FFAR2, FFAR3, FFAR4, FGA, FGB, FGF1, FGFR1, FGFR2, FGG, FHIT, FIBP, FKBP1A, FKBP1B, FKBP3, FLNB, FLT3, FNIP1, FNTA, FNTB, FOLH1, FURIN, FYN, G6PD, GAA, GABARAP, GABARAPL1, GABARAPL2, GABBR1, GABBR2, GABRA1, GABRA2, GABRA3, GABRA4, GABRA5, GABRA6, GABRB1, GABRB2, GABRB3, GABRD, GABRG2, GABRR1, GABRR2, GAD1, GAD2, GALE, GAP43, GART, GATM, GBA1, GBA2, GBA3, GC, GCDH, GCGR, GCK, GCN1, GIGYF2, GLB1, GLO1, GLTP, GM2A, GMPR, GMPR2, GNPDA1, GOLT1B, GORASP2, GOT2, GP1BA, GPAT3, GPAT4, GPBAR1, GPI, GPR31, GPR35, GPR37, GPR37L1, GPRC5A, GPRC5B, GPRC5C, GRB2, GRIA2, GRIA3, GRIA4, GRIK1, GRIK2, GRIK3, GRIK5, GSK3B, GSR, GSTA1, GSTA3, GSTM1, GSTM2, GSTO1, GSTO2, GSTP1, GSTT2B, GSTZ1, GTF3C1, GZMB, H2AC21, H4C1, H4C11, H4C12, H4C13, H4C14, H4C15, H4C16, H4C2, H4C3, H4C4, H4C5, H4C6, H4C8, H4C9, HAAO, HACD2, HACD3, HADH, HAGH, HAO2, HAT1, HCAR1, HCAR2, HCAR3, HCK, HDAC1, HDAC10, HDAC11, HDAC2, HDAC3, HDAC4, HDAC6, HDAC8, HES1, HEXB, HGF, HIF1A, HINT1, HK1, HK2, HLA-B, HMGCR, HMMR, HMOX1, HNF4G, HNMT, HNRNPAB, HPD, HPN, HPRT1, HRAS, HSD11B1, HSD11B2, HSD17B1, HSD17B11, HSP90AA1, HSP90AB1, HSPA1A, HSPA1B, HSPA6, HSPA8, HSPB1, HTR1F, HTR3A, HTR3B, ID1, IDO1, IFNA6, IGF1, IGF1R, IKBKB, IKBKE, IKBKG, IL18RAP, IL2, IL4, IL4I1, IL5, IL6, IMPDH1, IMPDH2, INS, INSR, ISG20, ITGA2, ITGA2B, ITGA4, ITGAL, ITGAM, ITGAV, ITGB1, ITGB2, ITGB3, ITGB7, ITK, ITPKA, ITPKB, IVD, JAK2, JAK3, KAT2A, KAT2B, KCNB1, KCNB2, KCNK17, KCNK3, KCNK4, KCNK5, KCNK9, KCNQ1, KDR, KIF11, KIT, KLRC1, KLRK1, KYAT1, LAMP2, LBR, LCK, LCN2, LDHB, LGALS2, LGALS3, LGALS7, LGALS7B, LGALS9C, LIN28B, LIPA, LNPEP, LPAR1, LPAR2, LPAR3, LPAR4, LPAR5, LPAR6, LTA4H, LTB4R, LTF, LY6E, LY75, LYN, LYZ, MAN1B1, MAN2B1, MAOA, MAOB, MAP1LC3B, MAP2K1, MAP4K2, MAPK1, MAPK10, MAPK12, MAPK14, MAPK3, MAPK8, MAPKAPK2, MARK2, MASP2, MAVS, MDH1, MDM2, ME2, MEP1A, MEP1B, MET, MFAP1, MGAM, MIF, MLNR, MMAB, MME, MMP1, MMP10, MMP12, MMP13, MMP16, MMP2, MMP3, MMP7, MMP8, MMP9, MRPS18B, MS4A1, MT-ND6, MTAP, MTHFD1, MTOR, MYH10, MYH7, MYL12B, NAA60, NAAA, NAALAD2, NAGA, NAMPT, NANS, NCOR1, NCOR2, NCS1, NDST1, NDUFA5, NFKB1, NFKB2, NFKBIA, NFKBIE, NFRKB, NKRF, NMBR, NME1, NME2, NMNAT1, NMNAT3, NOS2, NOS3, NPBWR1, NPBWR2, NPC1L1, NPPA, NPR2, NQO1, NQO2, NR0B1, NR0B2, NR1H2, NR1H3, NR1H4, NR1I2, NR1I3, NR3C1, NR3C2, NSUN2, NT5M, NTRK1, NTRK2, OAT, OPRD1, ORM1, ORM2, OTC, OTUD7B, P2RY12, PADI4, PAH, PANK1, PANK2, PANK3, PAPSS1, PARK7, PARP1, PARP14, PARP15, PARP9, PCBP1, PCK1, PCSK6, PCTP, PDAP1, PDCD11, PDE2A, PDE3A, PDE3B, PDE4A, PDE4B, PDE4D, PDE5A, PDE6D, PDGFB, PDGFRB, PDHB, PDK2, PDPK1, PDS5B, PDYN, PELP1, PFKL, PGAM1, PGF, PGR, PHB2, PHKA2, PHKB, PHKG1, PHKG2, PIK3CA, PIK3CG, PIK3R1, PIM1, PIP4K2A, PIPOX, PITPNM1, PKLR, PLA2G10, PLA2G2A, PLAAT4, PLAT, PLAU, PLEKHA4, PLG, PLK1, PMS2, PNMT, PNP, PNPO, POLA1, POLB, POLI, POLR2B, PPARA, PPARD, PPARG, PPCDC, PPIA, PPIB, PPIP5K1, PPIP5K2, PPP1CA, PPP1CC, PPP2R2A, PPP2R5A, PPP2R5D, PPP3R1, PPP5C, PRAP1, PRDX2, PRDX5, PRDX6, PRKACA, PRKCA, PRKCB, PRKCH, PRKCQ, PRKD3, PROCR, PRRC2A, PRRC2C, PSAP, PSPH, PTGDR2, PTGER1, PTGER2, PTGER4, PTGES, PTGFR, PTK2, PTPA, PTPN1, PTPN11, PTPN2, PURB, PYGL, RAB11A, RAB5A, RAB9A, RAC1, RAD23B, RAF1, RALB, RAN, RAP2A, RARA, RARB, RARG, RBBP7, RBP4, REG1A, RELA, REN, RFK, RHOA, RIDA, RNASE2, RNASE3, RNASE4, RND3, RNPEP, RORA, RPL3, RPLP1, RPLP2, RPS6KA3, RPS6KA4, RPS6KB1, RPSA, RRM1, RRP1B, RTCB, RUNX1, RXRA, RXRB, RXRG, S100A9, S100B, S1PR2, SCARB1, SCD, SDS, SEC14L2, SEC22B, SEC23B, SELE, SERPINA1, SERPINA6, SERPINE1, SETD2, SETD7, SHARPIN, SHBG, SHC2, SHMT1, SIAE, SIGLEC10, SIGLEC14, SIGLEC15, SIGLEC7, SIGLEC8, SIGLEC9, SKP2, SLC10A1, SLC10A2, SLC17A5, SLC1A1, SLC1A2, SLC1A3, SLC1A4, SLC1A5, SLC22A9, SLC23A1, SLC23A2, SLC27A1, SLC27A2, SLC27A4, SLC27A5, SLC35A1, SLC35B2, SLC36A1, SLC38A1, SLC38A2, SLC38A7, SLC3A2, SLC43A1, SLC6A14, SLC6A15, SLC6A19, SLC7A1, SLC7A11, SLC7A3, SLC7A5, SLC7A8, SLC9B2, SLCO2B1, SMARCB1, SMARCD2, SMPD1, SMYD2, SMYD5, SNRPB, SNRPB2, SOD2, SORD, SORT1, SOS1, SPR, SPTSSB, SQSTM1, SRC, SRD5A2, SRM, SSB, ST6GAL1, STAT1, STRA6, STS, STT3B, SULT1A1, SULT1E1, SULT2A1, SULT2B1, SUN2, SYK, TAB3, TAC3, TACC3, TACR3, TAF1B, TANK, TAOK1, TAOK2, TAOK3, TAP1, TAP2, TAS2R1, TAS2R10, TAS2R13, TAS2R14, TAS2R7, TAS2R8, TAS2R9, TBCB, TBK1, TBXAS1, TCF12, TEK, TGFB2, TGFBR1, TGM3, THRA, THRB, TK1, TMT1A, TNF, TNFRSF13C, TNFRSF17, TNFSF11, TNFSF13B, TNK2, TNNC1, TPH1, TPI1, TPSB2, TRA2B, TRAF3IP2, TRAPPC3, TRDMT1, TREM1, TTPA, TTR, TUBA1A, TUBA3C, TUBB4B, TYMP, TYMS, TYRP1, UAP1, UBASH3B, UBB, UBE2B, UBE2L6, UCK2, UGT1A4, UGT2B4, UQCR10, UQCRB, UQCRC1, UQCRC2, VAPB, VDR, VEGFB, VHL, VTN, WARS1, WAS, WDHD1, XIAP, YARS1, YBX1, YIF1B, YTHDC1, ZAP70

Column: ao6c07355_si_002.xlsx-Sheet1-Target; ao6c07355_si_003.xlsx-Intersection_target-Insomnia_Target
Genes (1771): AADAT, AANAT, ABCB1, ABCB10, ABCB11, ABCB4, ABCB6, ABCB7, ABCC1, ABCC2, ABCC3, ABCC4, ABCC6, ABCC8, ABCG5, ABCG8, ABHD1, ABHD10, ABHD11, ABHD13, ABHD14A, ABHD14B, ABHD5, ABL1, ABT1, ACAN, ACBD4, ACE, ACE2, ACHE, ACO2, ACTA2, ACTB, ACTR3, ACVRL1, ACY1, ADA2, ADAMTS1, ADAMTS10, ADAMTS14, ADAMTS17, ADAMTS2, ADAMTS4, ADAMTSL4, ADAR, ADARB1, ADCY6, ADCYAP1, ADD1, ADGRG6, ADGRL1, ADGRL3, ADIPOQ, ADO, ADORA2A, ADRA1A, ADRA1B, ADRA1D, ADRA2A, ADRA2B, ADRA2C, ADRB1, ADRB2, ADSL, AFF2, AFG3L2, AFP, AGK, AGL, AGRN, AGT, AGTR1, AGTR2, AGXT, AHDC1, AHR, AHSP, AIF1, AIFM1, AIMP1, AIP, AKT1, ALAD, ALAS1, ALAS2, ALB, ALG11, ALG12, ALMS1, AMACR, AMBRA1, AMD1, AMPH, AMT, ANKMY1, ANKRD52, ANO8, ANPEP, AOX1, AP1S1, AP4B1, AP4E1, AP4M1, APOA1, APOE, APOH, APOL1, APOL2, APP, AQP2, AR, ARAP3, ARB2A, ARG1, ARG2, ARHGEF10L, ARHGEF5, ARIH1, ARRB2, ARSA, ARX, ASAH1, ASCC3, ASGR1, ASL, ASMT, ASPH, ASS1, ASTN2, ASXL1, ASXL3, ATG5, ATG7, ATN1, ATOX1, ATP12A, ATP13A1, ATP13A2, ATP2B2, ATP4A, ATP7A, ATP7B, ATP8B1, ATXN1, ATXN2, ATXN3, ATXN3L, ATXN7, AUTS2, AVP, B2M, B3GAT1, B4GALT7, BAAT, BACE1, BAG5, BAK1, BANK1, BAZ1A, BAZ1B, BAZ2A, BAZ2B, BCKDHB, BCL11B, BCL2, BCL2L1, BCL2L13, BCL7A, BCL7B, BCL7C, BCR, BDNF, BECN1, BEGAIN, BGLAP, BGN, BHLHE41, BICD1, BICD2, BLTP3A, BLVRA, BLVRB, BMAL1, BMI1, BMP2, BMP6, BMPR1B, BMPR2, BNIP3, BNIP3L, BRINP3, BSG, BSND, BTBD9, BTC, BTK, BUD23, BYSL, C12orf57, C19orf12, C1QBP, C1RL, C1S, C2CD2, C3orf62, C3orf70, C9orf72, CA10, CA2, CA5A, CACNA1A, CACNA1C, CACNA1G, CACNA1H, CACNA2D1, CADM2, CALB1, CALB2, CALCA, CALCOCO2, CALM3, CALN1, CALR, CAMK2A, CAMK2G, CANX, CAPN2, CAPRIN1, CASP1, CASP3, CASP6, CASP8, CASR, CASTOR2, CAT, CAV1, CBARP, CBLB, CBS, CCDC106, CCDC148, CCDC160, CCDC68, CCK, CCL2, CCL24, CCL3, CCL4, CCL5, CCN2, CCN3, CCS, CCSER1, CD14, CD163, CD177, CD248, CD276, CD300C, CD302, CD34, CD36, CD4, CD40LG, CD55, CD8A, CDH13, CDH2, CDH5, CDH8, CDIN1, CDK20, CDK2AP1, CDK4, CDK5, CDK5RAP1, CDK5RAP3, CDKL5, CDKN1C, CDKN2A, CDKN3, CEBPD, CEP152, CER1, CFC1, CFDP1, CFH, CFHR1, CFL1, CFL2, CGB3, CHAF1B, CHAT, CHCHD2, CHCHD3, CHD4, CHD7, CHD8, CHERP, CHGA, CHI3L1, CHKB, CHMP2B, CHRM1, CHRM2, CHRM3, CHRM4, CHRM5, CHRNA4, CHRNA7, CHST14, CITED2, CLCN5, CLCNKA, CLCNKB, CLDN10, CLDN11, CLDN16, CLDN19, CLDN3, CLDN4, CLIP1, CLIP2, CLOCK, CLPB, CLPX, CLSTN3, CLU, CNBP, CNIH2, CNKSR2, CNN1, CNNM2, CNOT1, CNR1, CNR2, CNTF, CNTN5, CNTNAP2, COASY, COG5, COL12A1, COL1A1, COL1A2, COL2A1, COL3A1, COL4A1, COL4A2, COL4A4, COL5A1, COL5A2, COL7A1, COL9A3, COMMD1, COMT, COPS7A, COQ8A, COX11, COX17, CP, CPE, CPO, CPOX, CPPED1, CPQ, CPS1, CPSF3, CPT1B, CREB1, CREBBP, CRELD1, CRH, CRHR1, CRP, CRY1, CRY2, CSF3, CSF3R, CSMD3, CSNK1D, CSNK1E, CST3, CTDSP2, CTSB, CTSD, CTSH, CTSL, CTXN2, CUL1, CUL3, CXCL10, CXCL13, CXCL8, CXCR1, CXCR2, CYB561, CYB561D2, CYCS, CYFIP1, CYLD, CYP19A1, CYP1A1, CYP1A2, CYP1B1, CYP24A1, CYP26A1, CYP27A1, CYP27B1, CYP2A6, CYP2B6, CYP2C18, CYP2C19, CYP2C8, CYP2C9, CYP2D6, CYP2E1, CYP3A4, CYP3A5, CYP3A7, CYP4B1, CYP51A1, CYP7A1, CYP7B1, CYP8B1, DAB1, DALRD3, DAXX, DBH, DBI, DCAF17, DCAKD, DCC, DCHS1, DCN, DCTN1, DCTN2, DDC, DDIT3, DELE1, DFFB, DGKI, DHFR, DIAPH3, DIS3L, DISC1, DLAT, DLG2, DLG4, DLGAP2, DLK1, DLX5, DLX6, DMAC1, DNAH8, DNAJB1, DNAJB2, DNAJB6, DNAJC1, DNAJC13, DNAJC30, DNAJC5, DNAJC6, DNAL1, DNM1L, DNMT1, DNMT3A, DOCK3, DPP6, DRD1, DRD2, DRD3, DRD4, DRD5, DUSP29, DYNC1H1, DZANK1, EBF3, EDN1, EEF1AKMT3, EFEMP1, EFEMP2, EFNA5, EGF, EHMT1, EIF2AK2, EIF3G, EIF4G1, EIF4H, EIPR1, ELAVL2, ELN, EMG1, ENC1, ENG, ENO2, ENPP2, ENTPD2, EP300, EPHA7, EPO, EPOR, EPX, ERI3, ERLIN2, ERV3-1, ERVFRD-1, ERVW-1, ESD, ESR1, ESS2, ETAA1, ETFA, EXD3, EXOC1L, EYA1, EYA3, EYS, EZH2, F2, F3, F9, FA2H, FAAH, FABP2, FABP6, FAH, FANCE, FARS2, FBLN1, FBLN2, FBLN5, FBN1, FBN2, FBN3, FBXL17, FBXL3, FBXO11, FBXO15, FBXO7, FCHO1, FDFT1, FDX1, FECH, FEN1, FERRY3, FES, FFAR1, FGF12, FGF19, FGF2, FGF21, FGFR3, FGFR4, FIBCD1, FIS1, FIZ1, FKBP10, FKBP14, FKBP6, FKBP8, FKRP, FLNA, FLT3, FLVCR1, FLVCR2, FMNL1, FMOD, FMR1, FN1, FOXE3, FOXH1, FOXP1, FOXP2, FPGT-TNNI3K, FPR2, FRS3, FTL, FUNDC1, FURIN, FUS, FXN, FXR1, FXR2, FXYD2, FZD9, G6PC1, G6PD, GABARAP, GABARAPL1, GABARAPL2, GABBR2, GABRA1, GABRA2, GABRA3, GABRA4, GABRA5, GABRA6, GABRB2, GABRB3, GABRD, GABRG2, GABRG3, GAD1, GAD2, GAK, GAL, GALC, GALE, GALNT11, GALNT17, GALNT2, GALNT9, GALNTL6, GAPDH, GASK1A, GAST, GATA1, GATA4, GBA1, GBA2, GCG, GCK, GDF15, GDF3, GDNF, GFAP, GGT1, GH1, GHRH, GHRL, GIGYF2, GIPR, GJA5, GJB2, GLA, GLB1, GLB1L2, GLIS3, GLP1R, GLS, GLUD1, GM2A, GMPPB, GNAI2, GNAO1, GNAS, GNAT1, GNB5, GNRH1, GNS, GOLGA6A, GOLM1, GP1BA, GPBAR1, GPC3, GPHN, GPR101, GPR139, GPR162, GPR37, GPR50, GPRC5B, GPRIN2, GPT, GPT2, GRIA1, GRIA2, GRIA3, GRIA4, GRIK1, GRIK2, GRIK3, GRIK4, GRIK5, GRIN1, GRIN2A, GRIN2B, GRK6, GRM3, GRM5, GRM7, GRN, GSK3B, GSR, GTF2I, GTF2IRD1, GTF2IRD2, GTF2IRD2B, GZMB, H2AX, HAAO, HACE1, HAMP, HAO1, HAP1, HAPSTR1, HBA1, HCRT, HCRTR1, HCRTR2, HDAC1, HDAC3, HDAC9, HEBP2, HEMK1, HEXA, HEXB, HEXIM1, HEXIM2, HFE, HHLA2, HIF1A, HIGD1A, HIP1, HIVEP1, HLA-A, HLA-B, HLA-DPB1, HLA-DQA1, HLA-DQA2, HLA-DQB1, HLA-DRB1, HLA-E, HLA-G, HMBS, HMGA2, HMGCR, HMOX1, HMOX2, HNF1A, HNF1B, HNMT, HNRNPA1L3, HOXB1, HOXB2, HOXB3, HOXB5, HOXB9, HPD, HPR, HPX, HRH1, HRH2, HRH4, HS6ST3, HSPA4, HSPA8, HSPA9, HSPB1, HSPD1, HSPG2, HTR1A, HTR1B, HTR1D, HTR1F, HTR2A, HTR2B, HTR2C, HTR3A, HTR4, HTR6, HTR7, HTRA1, HTRA2, HTT, HYAL1, HYAL2, HYAL3, IAPP, ICA1, ICAM1, IDH1, IDH2, IDO1, IDUA, IFI44L, IFNA1, IFNA10, IFNA13, IFNA14, IFNA16, IFNA17, IFNA2, IFNA21, IFNA4, IFNA5, IFNA6, IFNA7, IFNA8, IFNB1, IFNG, IFNGR1, IFRD2, IFT54, IFT57, IGF1, IGF2, IGF2BP1, IGFBP2, IGLON5, IHO1, IL10, IL10RA, IL11, IL12B, IL13, IL17A, IL18, IL1A, IL1B, IL1R1, IL2, IL3, IL4, IL6, IMMP2L, INHBE, INKA1, INS, INSL6, INSM1, INSM2, INSYN1, ISL1, ITGA2B, ITGAM, ITGB3, ITIH4, ITPR1, ITPR3, JAG1, JAK1, JAK2, JAK3, JAM3, JMJD8, JPH3, KANSL1, KAT2B, KAT6A, KAT6B, KCNA1, KCNA3, KCNA5, KCNB2, KCND2, KCNH2, KCNIP4, KCNJ1, KCNJ10, KCNJ11, KCNJ16, KCNK3, KCNMA1, KCNMB2, KCNQ2, KCNQ3, KCTD7, KDM4B, KHDRBS1, KIF1A, KIF1C, KIF2A, KIF5B, KIT, KITLG, KLB, KLC1, KLF4, KLF7, KLHDC8B, KLHL3, KMT2A, KMT5A, KMT5B, KMT5C, KNG1, KSR2, L3MBTL4, LAMB2, LARP4, LARS1, LARS2, LAT2, LDHA, LDLR, LECT2, LEP, LGALS4, LGI1, LHFPL6, LIAS, LIMK1, LIMK2, LIN28B, LIPT1, LMLN, LOC105371253, LOC107984365, LOC124901819, LOC124902215, LOC124909461, LOC124909484, LOX, LOXL1, LOXL3, LRMDA, LRP1, LRPPRC, LRRK2, LRRTM4, LSAMP, LTBP1, LTBP2, LTBP3, LTBP4, LTBR, LUM, LY75, MACIR, MAD1L1, MAF, MAFA, MAGED2, MAGI1, MAGI2, MAML1, MAN1A2, MAN2A2, MAOA, MAOB, MAP1A, MAP1B, MAP2, MAP2K1, MAP2K5, MAPKAPK3, MAPRE3, MAPT, MARCHF5, MARCHF7, MARS1, MARS2, MAT2A, MB, MBD6, MBP, MCM9, MCPH1, MDC1, MDGA1, MDH1, MECP2, MED12L, MED13L, MED19, MED20, MED27, MEIS1, MEN1, METTL16, METTL27, MFAP2, MFAP5, MFF, MFN1, MFN2, MICB, MKRN3, MLF2, MLKL, MLLT10, MLN, MLXIP, MLXIPL, MMAB, MMP1, MMP12, MMP14, MMP2, MMP3, MMP9, MMRN1, MOG, MON1A, MON1B, MPL, MPO, MRGPRX4, MRM2, MSH3, MSH6, MSL2, MSMB, MSRA, MST1R, MSX1, MT-CYB, MT-ND1, MT1E, MTA3, MTERF4, MTF1, MTHFR, MTMR7, MTNR1A, MTNR1B, MTOR, MTR, MTRR, MTUS2, MUL1, MX1, MXD4, MYBPC3, MYC, MYD88, MYH11, MYH14, MYH6, MYH7, MYH9, MYLK, MYO1H, MYO5B, MYOCD, MYOM2, MYT1L, NAA80, NAALADL2, NAB2, NAGS, NAT8, NAV1, NBR1, NCAPD2, NCF1, NCOR1, NDE1, NDFIP1, NDUFA10, NDUFB4, NDUFS4, NEDD4L, NEFL, NEGR1, NEMP1, NES, NEUROD1, NEUROG1, NEUROG3, NF1, NFE2L2, NFIB, NFIL3, NFKB1, NGB, NGF, NGFR, NICN1, NIF3L1, NIPA1, NIPA2, NISCH, NKAIN2, NKX2-5, NLGN1, NLGN4X, NLRP3, NMT1, NMT2, NOL3, NOL4L, NOP2, NOS1, NOS2, NOS3, NOTCH1, NOTCH3, NOX4, NPAS2, NPAS3, NPC1, NPC2, NPIPA2, NPIPA5, NPIPA8, NPPA, NPPB, NPSR1, NPTX2, NPY, NQO2, NR0B2, NR1D1, NR1D2, NR1H4, NR1I2, NR1I3, NR3C1, NR3C2, NR5A2, NRG3, NRTN, NRXN1, NSD1, NSUN2, NSUN3, NSUN4, NSUN5, NSUN6, NSUN7, NT5C3A, NTAN1, NTF3, NTRK1, NTRK2, NTS, OCA2, ODC1, OGA, OGN, OLFM4, OMP, OPN4, OPRD1, OPRM1, OPTN, OR51A2, OR5V1, OR9Q1, ORAI2, ORM1, OTC, OTUD7A, OXSR1, OXT, OXTR, P2RY11, P2RY2, P3H3, P4HB, PABPC4L, PACRG, PAFAH1B1, PAFAH2, PAH, PALS1, PAM, PAN2, PANK2, PARK7, PARL, PARP1, PATJ, PAWR, PAX3, PAX4, PAX6, PAX8, PC, PCBD1, PCDH1, PCDH15, PCDH9, PCDHA9, PCDHB11, PCDHB12, PCDHB13, PCDHB16, PCDHB3, PCDHB4, PCDHB5, PCDHGA2, PCDHGA4, PCDHGA9, PCDHGB3, PCDHGB4, PCDHGB6, PCDHGC4, PCDHGC5, PCSK2, PCSK9, PDE10A, PDE2A, PDE4B, PDE6B, PDGFA, PDGFB, PDHA1, PDHB, PDLIM1, PDX1, PDXDC1, PDYN, PEPD, PER1, PER2, PER3, PERM1, PF4, PGAM5, PGC, PGD, PHB2, PHEX, PHF14, PHF2, PHF21A, PI4K2A, PIANP, PIGK, PIK3C2A, PINK1, PKD1, PKD2, PKLR, PLA2G6, PLA2R1, PLAT, PLCB1, PLCD3, PLCH1, PLCL1, PLLP, PLOD1, PLPP6, PMCH, PML, PNOC, PNPLA3, PODXL, POLA1, POLG, POLI, POLR2L, POM121C, POMC, POMGNT2, PON1, POPDC1, POSTN, PPAN-P2RY11, PPARA, PPARG, PPARGC1A, PPBP, PPIA, PPIG, PPIP5K2, PPOX, PPP1R10, PPP1R1B, PRDM15, PRDM5, PRDM9, PRIM1, PRIMA1, PRKG1, PRKN, PRKRIP1, PRL, PRLR, PRND, PRNP, PROM1, PRPF40A, PRR12, PRRT1, PRRT1B, PSAP, PSD4, PSEN1, PSEN2, PSMC3, PSMD9, PSMF1, PSPH, PTAFR, PTBP1, PTEN, PTGS1, PTGS2, PTH, PTMS, PTPA, PTPN6, PTPRD, PTPRN, PTPRN2, PURG, PVALB, PYDC1, PYY, QARS1, QSOX2, R3HDM2, RAB11B, RAB1B, RAB29, RAB32, RAB39B, RAI1, RARB, RASA2, RASD1, RASD2, RASGEF1C, RB1CC1, RBFOX1, RBFOX3, RBM14-RBM4, RBM4B, RBM5, RBM6, RC3H2, RCAN1, RCC1L, REEP1, RELL2, RELN, RELT, REN, RETN, RETNLB, RFC2, RFX3, RFX8, RGS16, RHCG, RHD, RHOBTB2, RHOT1, RHOT2, RIC8B, RIGI, RING1, RIPK3, RIPK4, RNF130, RNF157, RNPC3, RORA, RORB, RPL17, RPL17-C18orf32, RPL19, RPL4, RPS15, RPS27A, RPSA, RREB1, RRN3, RSKR, RUNX1, S100A7, S100B, SALL1, SAMD5, SARDH, SATB1, SATB2, SCAMP5, SCAPER, SCG2, SCGN, SCN1A, SCN2A, SCN8A, SCN9A, SCNN1B, SCNN1G, SCO1, SCO2, SCRN2, SCT, SDHB, SDK1, SEC11C, SELE, SELP, SEMA3F, SEMA5B, SEPSECS, SERPINA1, SERPINA3, SERPINA7, SERPINB6, SERPINE1, SERPINI1, SETBP1, SETDB1, SH2B3, SH3GL2, SH3GL3, SHANK1, SHANK3, SHOC2, SIGMAR1, SIMC1, SIRT1, SKAP1, SKI, SKIDA1, SKP1, SLC10A1, SLC10A2, SLC11A1, SLC11A2, SLC12A1, SLC12A2, SLC12A3, SLC12A4, SLC12A5, SLC12A6, SLC12A7, SLC12A8, SLC13A3, SLC15A2, SLC17A6, SLC18A2, SLC19A2, SLC1A1, SLC1A2, SLC1A3, SLC22A1, SLC22A11, SLC22A2, SLC22A3, SLC22A4, SLC22A5, SLC22A6, SLC22A8, SLC25A13, SLC25A15, SLC25A37, SLC25A38, SLC26A3, SLC26A4, SLC2A1, SLC2A10, SLC2A13, SLC2A2, SLC2A3, SLC2A4RG, SLC30A8, SLC31A1, SLC31A2, SLC32A1, SLC33A1, SLC34A1, SLC35B4, SLC39A13, SLC39A8, SLC4A2, SLC4A8, SLC51A, SLC51B, SLC6A1, SLC6A15, SLC6A2, SLC6A3, SLC6A4, SLC7A5, SLC7A7, SLC9A3, SLCO1A2, SLCO1B1, SLCO1B3, SLCO2A1, SLCO2B1, SLCO3A1, SLCO4A1, SMAD2, SMAD3, SMAD4, SMAD6, SMAD9, SMARCA1, SMARCA5, SMARCC2, SMPD1, SMTN, SNAP25, SNAPC3, SNAPC5, SNCA, SNCAIP, SNCB, SNRNP48, SNX29, SOCS1, SOCS2, SOCS3, SOD1, SORCS3, SORL1, SOS1, SOX1, SP1, SP2, SPATA16, SPDYE1, SPG11, SPG7, SPI1, SPP1, SPRN, SPSB2, SPTAN1, SQSTM1, SRM, SRSF2, SSC4D, SSR1, SSR2, SST, SSTR1, SSTR2, SSTR5, STAT3, STAT5A, STAT5B, STAT6, STAU1, STK24, STK39, STMN2, STOML1, STRIT1, STUB1, STX1A, SULT1A1, SULT2A1, SUMO1, SYN1, SYN3, SYNJ1, SYP, SYT11, SYT12, SYT14, TAC1, TACR1, TAF1, TAF11, TAFA1, TAGLN, TANC2, TAPBP, TARDBP, TAX1BP1, TBC1D15, TBC1D17, TBK1, TBL2, TBP, TBPL1, TBR1, TBX1, TBX19, TBX20, TBX5, TBX6, TCERG1, TCF12, TCF20, TCF4, TDO2, TEAD3, TECPR2, TENM2, TERF1, TERT, TET2, TEX15, TEX29, TFAM, TFAP2A, TFAP2B, TFEB, TFF3, TGFB1, TGFB2, TGFB3, TGFBI, TGFBR1, TGFBR2, TGM1, TGM2, TH, THAP1, THBD, THBS1, THPO, THRB, THSD1, THSD4, TIMELESS, TIMP1, TIMP2, TIMP3, TIPIN, TJP2, TLN1, TLN2, TLR1, TLR2, TLR3, TLR4, TLR5, TLR6, TLR7, TM6SF2, TM9SF4, TMC5, TMEM106B, TMEM132E, TMEM161B, TMEM175, TMEM230, TMEM270, TMEM47, TMEM64, TMEM86B, TMUB2, TNF, TNFRSF1A, TNFRSF1B, TNFSF4, TNNI3K, TNXB, TOMM20, TOMM40, TOMM7, TOMM70, TOR1A, TP53, TPH1, TPH2, TPPP3, TPR, TPTEP2-CSNK1E, TRAIP, TRAP1, TREX1, TRH, TRIB2, TRIM50, TRIM73, TRIM74, TRMT112, TRPC3, TRPC7, TRPM6, TRPV1, TRPV3, TRPV5, TSPO, TTC36, TTF2, TTR, TUBB3, TUSC1, TUSC2, TUT1, TXN, TXNDC9, TXNRD2, TYK2, U2AF1, UBA7, UBE2K, UBE2L3, UBE2S, UBE2Z, UBE3A, UBE3B, UBQLN2, UBR5, UBTF, UCHL1, UCP1, UCP2, UGCG, UGT1A1, UGT1A3, UGT1A4, UGT1A9, UGT2B10, UGT2B15, UGT2B4, UGT2B7, ULK1, UMOD, UNC13A, UNC45A, UNC5D, UROD, UROS, USP17L24, USP30, USP4, USP49, USP53, UTP14C, VCAM1, VCAN, VCP, VDAC1, VDR, VIP, VMA22, VPS13A, VPS13B, VPS13C, VPS13D, VPS35, VPS37D, VPS72, VPS8, VRK2, VWC2L, VWF, WARS1, WDR27, WDR45, WDR6, WDR90, WFS1, WIPI1, WNK1, WNK2, WNK3, WNK4, XIAP, XK, XPO5, XPR1, YBX1, YBX3, YPEL4, YWHAB, YWHAG, YY1, ZBTB38, ZBTB9, ZDHHC13, ZDHHC17, ZDHHC21, ZFYVE26, ZFYVE9, ZIC3, ZMYND8, ZNF365, ZNF384, ZNF395, ZNF469, ZNF506, ZNF524, ZNF536, ZNF580, ZNF628, ZNF746, ZNF76, ZNF784, ZNF804A, ZNG1B, ZRSR2, ZWILCH, ZWINT

Column: ao6c07355_si_003.xlsx-Intersection_target-Intersection_target; ao6c07355_si_003.xlsx-Human_to_mouse_source_conversio-Human_gene_Homo_sapiens
Genes (236): ABCB1, ABCB11, ABCB4, ABCB6, ABCB7, ABCC1, ABCC4, ABHD10, ABHD14B, ABL1, ACE, ACE2, ACVRL1, ADRA1A, AGTR1, ALAD, ALB, AMD1, ANPEP, AR, ARG1, ARG2, ARSA, ASAH1, ATOX1, B3GAT1, BACE1, BCKDHB, BCL2, BCL2L1, BCL7A, BCL7B, BLVRB, BMP2, BTK, C1S, CA2, CACNA1H, CACNA2D1, CASP1, CASP3, CBLB, CBS, CCL5, CD36, CDK4, CHAF1B, CNBP, CTSB, CTSD, CTSL, CUL1, CXCL8, CXCR2, CYP19A1, CYP26A1, CYP2C8, CYP2C9, CYP3A4, CYP51A1, DDC, DHFR, DNAJB6, EHMT1, EP300, ESR1, EZH2, F2, F9, FA2H, FAAH, FABP2, FABP6, FDFT1, FECH, FFAR1, FLT3, FURIN, G6PD, GABARAP, GABARAPL1, GABARAPL2, GABBR2, GABRA1, GABRA2, GABRA3, GABRA4, GABRA5, GABRA6, GABRB2, GABRB3, GABRD, GABRG2, GAD1, GAD2, GALE, GBA1, GBA2, GCK, GIGYF2, GLB1, GM2A, GP1BA, GPBAR1, GPR37, GPRC5B, GRIA2, GRIA3, GRIA4, GRIK1, GRIK2, GRIK3, GRIK5, GSK3B, GSR, GZMB, HAAO, HDAC1, HDAC3, HEXB, HIF1A, HLA-B, HMGCR, HMOX1, HNMT, HPD, HSPA8, HSPB1, HTR1F, HTR3A, IDO1, IFNA6, IGF1, IL2, IL4, IL6, INS, ITGA2B, ITGAM, ITGB3, JAK2, JAK3, KAT2B, KCNB2, KCNK3, KIT, LIN28B, LY75, MAOA, MAOB, MAP2K1, MDH1, MMAB, MMP1, MMP12, MMP2, MMP3, MMP9, MTOR, MYH7, NCOR1, NFKB1, NOS2, NOS3, NPPA, NQO2, NR0B2, NR1H4, NR1I2, NR1I3, NR3C1, NR3C2, NSUN2, NTRK1, NTRK2, OPRD1, ORM1, OTC, PAH, PANK2, PARK7, PARP1, PDE2A, PDE4B, PDGFB, PDHB, PDYN, PHB2, PKLR, PLAT, POLA1, POLI, PPARA, PPARG, PPIA, PPIP5K2, PSAP, PSPH, PTPA, RARB, REN, RORA, RPSA, RUNX1, S100B, SELE, SERPINA1, SERPINE1, SLC10A1, SLC10A2, SLC1A1, SLC1A2, SLC1A3, SLC6A15, SLC7A5, SLCO2B1, SMPD1, SOS1, SQSTM1, SRM, SULT1A1, SULT2A1, TBK1, TCF12, TGFB2, TGFBR1, THRB, TNF, TPH1, TTR, UGT1A4, UGT2B4, VDR, WARS1, XIAP, YBX1
